Gene lists read by software from the paper's tables and supplementary files (Rummagene). Names were converted to human gene symbols, whatever the organism studied; row order is not kept.

Genes (21): ALKBH5, CBLL1, ELAVL1, FMR1, HNRNPA2B1, HNRNPC, IGF2BP1, IGF2BP2, IGF2BP3, LRPPRC, METTL14, METTL16, RBM15, RBM15B, VIRMA, WTAP, YTHDC2, YTHDF1, YTHDF2, YTHDF3, ZC3H13
Column: fimmu-13-917153.nxml--Type
Caption: types involved in m6A modifications and described the biological functions of each protein ( **Table 1**)  24 m6A regulators and their functional roles in RNA metabolismWriterMETTL14METTL16WTAPKIAA1429RBM15RBM15BZC3H13CBLL1EraserALKBH5ReadersYTHDC2HNRNPCHNRNPA2B1YTHDF1YTHDF2YTHDF3IGF2BP1IGF2BP2IGF2BP3FMR1LRPPRCELAVL1

Paper: PMC9196637
